Paper: PMC11294402
Source: Rummagene, which extracts columns of genes from supplementary tables. Genes are given as human symbols even where the study used another organism, and not in the table's order.

Column: 439_2024_2693_MOESM3_ESM.xlsx-nearest_PCG_to_disrupted_lncRNA-PCG_name; 439_2024_2693_MOESM3_ESM.xlsx-nearest_PCG_to_disrupted_lncRNA-PCG_Ensembl_ID
Genes (39): DNAJC19 MEF2C FGF9 PROX1 VRK1 CLCN4 ID2 PRKD1 CDH11 ZNF804B BCAS3 NR4A3 COL12A1 SORL1 KIRREL3 NR2F1 NEDD1 ABCC4 FOXG1 COL1A2 CTNNA3 PFKP CDC73 MKI67 SOX2 TBX2 DUSP2 ALG1L2 SOX9 TBX20 CD109 NFIA LMOD1 FGGY NOVA1 ZBTB20 UBE2E3 LRFN5 IL7
